Paper: PMC12814083
Gene lists read by software from the paper's tables and supplementary files (Rummagene). Names were converted to human gene symbols, whatever the organism studied; row order is not kept.

Column: mmc5.xlsx-Suppl_Table_1-Gene
Genes (14): PINK1, FBXO7, DNM1L, CHCHD2, LRRK2, DNAJC6, PRKN, SNCA, PARK7, GBA1, ATP13A2, SYNJ1, PLA2G6, VPS35

Column: mmc5.xlsx-Suppl_Table_1-Protein
Genes (10): PLA2G6, SNCA, CHCHD2, SYNJ1, VPS35, DNAJC6, ATP13A2, FBXO7, PARK7, LRRK2

Column: mmc5.xlsx-Suppl_Table_2-Target_gene
Genes (74): TPP1, PTEN, RGS2, AFG3L2, SPTAN1, TRIP12, LARP7, INPP5E, COL1A1, PTGS2, SFPQ, ATP6V1A, MAIP1, CLU, CHRNA9, PARP1, GRN, OGT, LRSAM1, TBK1, HERC2, SOD1, TIMM50, IGF1R, NTRK1, BCAP31, UBA1, RARS1, PMPCA, PLA2G6, TGFA, BCHE, SCARB2, PARK7, MITF, PPARGC1A, PPIA, HARS1, EIF2B5, SYNJ1, MIF, FTL, PTRH2, DYNC1H1, DNM2, TOR1A, CAPN1, PRDX1, TP53, HEXB, ITM2B, UBA5, MYH9, FARS2, CTNNB1, HLA-DRB1, DNMT1, MUL1, PINK1, VPS35, ATG5, AARS1, EPRS1, PML, FBXO7, TOMM40, ALB, NUP62, GSTO1, GSDMA, GCH1, MARS2, SIN3A, FA2H

Column: mmc5.xlsx-Suppl_Table_3-Gene; mmc5.xlsx-Suppl_Table_4-target_name
Genes (5): MYH9, EPRS1, LARP7, TPP1, PTRH2
